Source: Rummagene, which extracts columns of genes from supplementary tables. Genes are given as human symbols even where the study used another organism, and not in the table's order.

Genes (36): TFPI2, AZGP1, TBX19, SERTM1, SCN1B, CALB1, OGN, AVPR1B, GPC4, COL3A1, TMEM100, STMN2, FKBP5, SFRP2, GPHA2, SFRP4, GADD45G, NR4A2, FBLN1, GFAP, JUNB, PCP4L1, LEFTY2, TSHB, CYP3A4, SEZ6L, FOSL2, ZBTB49, CBS, CXCL14, STK17B, PMAIP1, CCN1, GADD45B, ERRFI1, GZMK
Column: ijo-52-06-1934.nxml--Gene_name
Caption: samples compared with the NHP samples. The 30 most significant DEGs are listed in **Table II**  Aberrantly expressed mRNAs and six random verified genes in microarray for Cushing's disease pituitaries and normal human pituitariesAZGP1CYP3A4PMAIP1CALB1GZMKPCP4L1ERRFI1STK17BAVPR1BSERTM1TMEM100SCN1BCBSGADD45GSEZ6LZBTB49FKBP5STMN2SFRP2SFRP4GPHA2GFAPLEFTY2OGNTSHBNR4A2COL3A1CXCL14GPC4FBLN1FOSL2GADD45BTBX19CYR61JUNBTFPI2

Paper: PMC5919716
